Paper: PMC11753638
Gene lists read by software from the paper's tables and supplementary files (Rummagene). Names were converted to human gene symbols, whatever the organism studied; row order is not kept.

Column: pone.0313502.s001.pdf-2-Original
Genes (11): F12, F11, ATP5PF, F3, F8, MAMLD1, F10, F5, F2, F7, F9

Column: pone.0313502.s001.pdf-2-Combined
Genes (8): C3, C6, C4A, C12orf57, C9, C7, C5, C2

Column: pone.0313502.s001.pdf-2-GEMIAC
Genes (8): WHR1, PPT2, CLIC1, GPANK1, BAG6, PRB3, C6orf47, MSH5
